Paper: PMC6557246
Source: Rummagene, which extracts columns of genes from supplementary tables. Genes are given as human symbols even where the study used another organism, and not in the table's order.

Column: peerj-07-6927-s001.csv--FID
Caption: were chosen randomly from the available pool of collected octopuses (raw data provided in **Data S1**)  Raw data from manuscript for Octopus oliveriRaw data for all behavioral observations, weights and measurements performed in this study  Click here for additional data file
Genes (6): F8, F2, ATP5PF, F3, F7, F5

Column: peerj-07-6927-s004.docx-2-Experimental_Females; peerj-07-6927-s004.docx-4-Female_ID
Caption: calculate the expected exclusion probability for each locus and for the combined loci (see **Supplemental Information 4**)  Supplementary figures from the manuscript and microsatellite primer sequencesAdditional figures, analyses and a complete list of microsatellite loci and primers discovered for Octopus oliveri to support the presentation of data in the primary manuscript  Click here for additional data file
Genes (9): F9, F10, F8, F11, F7, F5, ATP5PF, F2, F3
